Paper: PMC10335691
Source: Rummagene, which extracts columns of genes from supplementary tables. Genes are given as human symbols even where the study used another organism, and not in the table's order.

Column: ppat.1011464.s018.pdf-0-ENSG00000170454
Caption: are homogenised across the row (Z-score). The complete set of heatmaps is shown in **S1**  Differential expression gene clustering heatmap comparing 11E6-, 16E6-expressing and control NIKS.(PDF)  Click here for additional data file
Genes (9): COPZ2, DDAH1, GALR2, HLF, INA, ITPKA, KCNH3, MYB, STX11
